Gene lists read by software from the paper's tables and supplementary files (Rummagene). Names were converted to human gene symbols, whatever the organism studied; row order is not kept.

Genes (24): SERPINF2 DCST2 SLC6A19 UBN2 TDO2 F13A1 FABP6 HOXB9 CFAP100 RHCG DAZL H1-8 SHBG FKBP5 C3 EXOSC6 MORC3 CYP11A1 DUSP29 HPX ITLN2 CA4 CD74 CYP19A1
Column: pone.0079020.s013.docx-0-Human_homologue
Caption: the cyp19a1b gene showed the most highly activated transcription following E2 treatment (35 fold) (**Table S5**)  Top 15 up- and down-regulated transcripts at 3 dpf upon E2 treatment (E2 vs control).(DOCX)  Click here for additional data file

Genes (22): CXCR3 FKBP5 F13A1 CTSB DUXA DES NR0B2 CYP19A1 KCNH6 AMH COCH ASB15 OR1Q1 RXRA KLF9 DDC PGLYRP2 VIPR1 UNC13C HPX MAP1S RHCG
Column: pone.0079020.s012.docx-0-Human_homologue
Caption: (15 fold) gene transcript was fkbp5, an immunophilin involved in protein folding and trafficking (**Table S4**)  Top 15 up- and down-regulated transcripts at 2 dpf upon E2 treatment (E2 vs control).(DOCX)  Click here for additional data file

Genes (20): GRIA4 IGSF21 ZNF644 METTL16 TAAR6 DPYD SLC7A1 HMGCLL1 PTPRC COL10A1 DUSP3 HOXD12 PRNP OPN1LW DCAF13 C1QTNF2 PPP1R1C DDC GRID2 DPP6
Column: pone.0079020.s011.docx-0-Human_homologue
Caption: and down regulated genes upon E2 treatment for each time point are shown in **Tables S3-S6**  Top 15 up- and down-regulated transcripts at 1 dpf upon E2 treatment (E2 vs control).(DOCX)  Click here for additional data file

Genes (19): ODAD2 ASB11 ESR1 CHRNA2 F13A1 TMEM232 METTL8 AMH IL34 LGALS9 AHSG HPX CYP19A1 WDHD1 IL11 UPP2 GCG PROP1 PFKFB4
Column: pone.0079020.s014.docx-0-Human_homologue
Caption: most highly E2-activated gene in the whole microarray, activated 1,218 times at 4 dpf (**Table S6**)  Top 15 up- and down-regulated transcripts at 4 dpf upon E2 treatment (E2 vs control).(DOCX)  Click here for additional data file

Paper: PMC3819264
